Paper: PMC8197287
Source: Rummagene, which extracts columns of genes from supplementary tables. Genes are given as human symbols even where the study used another organism, and not in the table's order.

Column: bqab096.nxml--Gene_ID_alternative_name
Caption: identified 20 TFs that affected cell number in the RNAi screen (Fig. 3E and **Table 2**)  Genes regulating glycerol release independently of differentiation (glycerol release per differentiated cell. Genes that overlap with Table 1 excluded). Novel potential regulators of adipogenesis that have not been studied previously are shown in boldGTF2F2ETV1ANKRD30AZNF219ATM (Tel1)DNMT1ELF1SNAPC5GLIS2NOTCH3ETV6ZNRD1RNF14 (ARA54)SAP30KLF5HMGA1MAXLRRFIP1SPI1 (PU.1)FBXW7
Genes (21): ARID5A, CDKN2A, EBF1, EGR2, FBXW7, FOSB, GAS7, GATA6, HIPK1, HMGA1, ID2, IFI16, KLF15, KLF16, LMCD1, LMO4, MYC, SQSTM1, STAT2, USF1, YWHAH

Column: bqab096.nxml--Gene_ID
Genes (7): DNMT1, ETV1, FBXW7, HMGA1, KLF5, MAX, NOTCH3
